Source: Rummagene, which extracts columns of genes from supplementary tables. Genes are given as human symbols even where the study used another organism, and not in the table's order.

Genes (22): AICDA, ERCC1, SWAP70, BACH2, RNF8, NFKBIZ, EXOSC3, MSH2, ATAD5, MLH1, BATF, EXO1, EXOSC6, UNG, NBN, MSH6, LIG4, RNF168, BCL6, STAT6, HOXC4, CCR6
Column: jem_20241253_tables2.docx-0-Gene

Paper: PMC11893172
